Paper: PMC12814776
Source: Rummagene, which extracts columns of genes from supplementary tables. Genes are given as human symbols even where the study used another organism, and not in the table's order.

Column: sb5c00466.nxml-1-reporter
Genes (27): PTGER3 ADRA2A HCAR3 CHRM3 CHRM1 S1PR2 AVPR2 HTR1A LPAR1 FFAR2 HCAR2 CNR2 ADORA2A SUCNR1 HTR1D S1PR1 ADORA1 ADRA2B PTAFR MRGPRD OR10S1 GPR35 S1PR3 OR2A7 SSTR5 ADORA2B OR2T4
